Paper: PMC11669223 (part 1 of 2)
Gene lists read by software from the paper's tables and supplementary files (Rummagene). Names were converted to human gene symbols, whatever the organism studied; row order is not kept.

Column: 12967_2024_5886_MOESM2_ESM.xls-DEGs_from_GSE30219-FC_1_6_DEGs_from_GSE30219_between_Tumor_Normal
Genes (2213): AACS, AASDHPPT, ABCA12, ABCB6, ABCC5, ABCE1, ABCF2, ABI2, ABTB3, ACACA, ACAP2, ACLY, ACOT7, ACP1, ACTL6A, ACTR3B, ACVR1C, ADA, ADAM12, ADAM23, ADAMDEC1, ADAMTS12, ADAMTS18, ADAMTS2, ADCY1, ADD2, ADGRA3, ADGRG1, ADGRV1, ADNP, AFG2B, AGK, AGMAT, AGO2, AGPAT5, AGT, AHCTF1, AHCY, AIFM1, AIM2, AIMP2, AIRIM, AK2, AKR1B10, AKR1C1, ALDH18A1, ALDH1B1, ALDH3B2, ALDOA, ALDOC, ALG10, ALG3, ALG6, ALKBH2, ALYREF, AMMECR1, AMPH, ANGEL2, ANGPT2, ANKEF1, ANKH, ANKRD13B, ANKRD22, ANKRD39, ANLN, ANP32E, AOC1, AP1S1, AP1S2, AP3B2, APLP1, APOBEC3B, APOO, APOOL, AQP11, ARFGEF2, ARG2, ARHGAP11A, ARHGEF19, ARHGEF39, ARK2N, ARL4C, ARL6IP6, ARL9, ARMC8, ARPP19, ARTN, ASAH2B, ASB4, ASCC3, ASCL1, ASCL2, ASF1B, ASNS, ASPHD1, ASPHD2, ASPM, ASXL1, ATAD2, ATAD3B, ATF2, ATF5, ATIC, ATL2, ATL3, ATP10B, ATP11B, ATP13A3, ATP23, ATP2A2, ATP5MC1, ATP5MJ, ATP6V1C1, ATPSCKMT, AUNIP, AURKA, AURKB, AVL9, AZIN1, B3GALNT2, B4GALT3, B4GALT4, B4GALT6, BAIAP2L1, BARD1, BARX1, BCL11A, BCL2L10, BCL2L11, BCL7A, BDH1, BEND3, BEND6, BEX1, BHLHA15, BICD1, BICDL1, BIK, BIRC5, BLM, BLMH, BMAL2, BMP1, BMP7, BMP8B, BNC1, BNIP3, BOLA2B, BOLA3, BORA, BPNT2, BPTF, BRAF, BRCA1, BRCA2, BRCC3, BRI3BP, BRIP1, BRIX1, BRMS1L, BROX, BTF3L4, BUB1, BUB1B, BUB3, BYSL, BZW2, C12orf56, C16orf95, C17orf58, C17orf75, C18orf54, C1GALT1C1L, C1QBP, C1orf226, C1orf53, C1orf56, C1orf74, C2CD4A, C4orf46, C5orf22, C5orf34, C5orf46, C8orf33, C8orf76, C9orf40, CA12, CA9, CABLES2, CABP7, CABYR, CACNA1B, CACYBP, CAD, CALB1, CALCA, CALML3, CALML5, CALU, CAMK2B, CAMK2N2, CAMSAP2, CAND1, CAPNS2, CAPRIN1, CASK, CBFA2T2, CBLC, CBR1, CBX1, CBX2, CBX3, CBX4, CBX5, CCDC137, CCDC138, CCDC150, CCDC167, CCDC169, CCDC169-SOHLH2, CCDC28B, CCDC34, CCDC77, CCDC86, CCDC88A, CCN4, CCNA2, CCNB1, CCNB2, CCNE1, CCNE2, CCNF, CCSAP, CCT2, CCT4, CCT5, CCT6A, CD24, CDC20, CDC25A, CDC25C, CDC42SE1, CDC45, CDC5L, CDC6, CDC7, CDCA2, CDCA3, CDCA4, CDCA5, CDCA7, CDCA8, CDCP1, CDH1, CDH17, CDH2, CDH3, CDIN1, CDK1, CDK16, CDK2, CDK4, CDK5, CDK5R1, CDK5R2, CDK6, CDK8, CDKN2A, CDKN3, CDT1, CEACAM1, CEACAM5, CEBPZOS, CEL, CELF1, CELF4, CELSR2, CELSR3, CEMIP, CENPA, CENPE, CENPF, CENPH, CENPI, CENPK, CENPL, CENPM, CENPN, CENPO, CENPQ, CENPU, CENPV, CENPW, CEP15, CEP152, CEP20, CEP41, CEP43, CEP55, CEP70, CEP72, CEP76, CEP78, CEP85, CERS3, CERS6, CFHR4, CGA, CHAC2, CHAF1A, CHAF1B, CHD7, CHEK1, CHEK2, CHGA, CHGB, CHML, CHMP4C, CHODL, CHRNA5, CHTF18, CIAPIN1, CIART, CIB2, CIP2A, CISD1, CISD2, CKAP2, CKAP2L, CKAP4, CKAP5, CKMT1A, CKS1B, CKS2, CLCA2, CLCN2, CLDN1, CLDN10, CLGN, CLPB, CLSPN, CMAS, CMBL, CMC2, CMSS1, CNFN, CNKSR3, CNOT1, CNOT11, CNOT9, CNPY2, CNTNAP2, COA6, COA7, COCH, COL10A1, COL11A1, COL12A1, COL17A1, COL1A1, COL1A2, COL22A1, COL3A1, COL4A1, COL5A1, COL5A2, COL7A1, COMMD2, COPA, COPB2, COPG2, COPS8, COQ3, COQ4, COX20, COXFA4L2, COXFA4L3, CP, CPD, CPE, CPLX2, CPNE4, CPOX, CPS1, CPSF2, CPSF3, CPSF6, CPT1C, CRABP1, CRABP2, CRACD, CRIPT, CRKL, CRMP1, CROT, CRYBA2, CRYBG2, CSAG2, CSE1L, CSNK2A1, CSRNP3, CST1, CST2, CSTF1, CSTF2, CSTF3, CT45A8, CT83, CTAG1A, CTAG2, CTDSPL2, CTHRC1, CTNND2, CTPS1, CTPS2, CTSV, CTTN, CUL4B, CXADR, CXCL13, CXCL14, CXXC4, CYC1, CYCS, CYP24A1, CYP27B1, CYP4F11, CYP4F2, CYP4F3, DAPL1, DARS2, DBF4, DBN1, DBNDD1, DCAF12, DCAF13, DCAF17, DCTN5, DCTPP1, DCUN1D1, DCUN1D5, DCX, DDC, DDIAS, DDX11, DDX18, DDX39A, DDX52, DENND1A, DENR, DEPDC1, DEPDC1B, DEPDC7, DGUOK, DHCR7, DHFR, DHRS11, DHRS13, DHRS2, DHTKD1, DHX35, DHX36, DHX9, DIAPH3, DIO2, DIPK1A, DISP2, DLAT, DLG1, DLG3, DLG5, DLGAP5, DLK1, DLL3, DLX1, DLX2, DLX5, DLX6, DNA2, DNAAF5, DNAH14, DNAJB11, DNAJC10, DNAJC12, DNAJC19, DNAJC2, DNAJC22, DNAJC5, DNAJC9, DNM1, DNM1L, DNMT3A, DNMT3B, DONSON, DPH2, DPP10, DPP3, DPY19L1, DPY19L4, DPY30, DPYSL3, DPYSL4, DROSHA, DSC2, DSC3, DSCC1, DSG2, DSG3, DSN1, DSP, DST, DTL, DTYMK, DUS4L, DUSP9, DUT, DVL3, DYNC1I1, DYRK2, E2F1, E2F2, E2F3, E2F5, E2F6, E2F7, E2F8, EARS2, ECE2, ECT2, EEF1A2, EEF1E1, EFCAB11, EFNA3, EFNA4, EGLN1, EGLN3, EIF1AX, EIF2AK1, EIF2B5, EIF2S1, EIF3B, EIF3J, EIF4EBP1, EIF4G1, EIF5, EIF5A2, EIF6, EIPR1, ELAVL1, ELAVL2, ELAVL3, ELAVL4, ELMOD2, ELOC, ELOVL2, ELOVL4, ELOVL6, EMC1, EMC8, EMC9, EME1, EML6, EN1, ENAH, ENC1, ENO1, ENO2, ENOPH1, ENTPD7, EPCAM, EPHA7, EPHB1, EPHB2, EPHB3, EPHX3, EPHX4, EPN3, EPOP, EPRS1, ERC2, ERCC6L, ERCC8, ERFE, ERO1A, ERO1B, ERVMER34-1, ESCO2, ESM1, ESPL1, ESPN, ESRP1, ESYT2, ETNK1, ETNK2, ETV4, EXO1, EXOSC3, EXOSC4, EXOSC5, EYA2, EZH2, F12, F2RL1, F2RL2, F5, FA2H, FABP7, FADD, FAM117B, FAM162A, FAM168B, FAM169A, FAM171B, FAM199X, FAM216A, FAM220A, FAM222A, FAM241B, FANCA, FANCD2, FANCE, FANCF, FANCG, FANCI, FANCL, FAP, FARP1, FARSA, FARSB, FASTKD1, FASTKD3, FAT1, FAT2, FAXC, FBLL1, FBN2, FBRSL1, FBXL20, FBXL6, FBXO11, FBXO22, FBXO28, FBXO32, FBXO45, FBXO5, FCRL2, FCRL5, FDCSP, FEN1, FERMT1, FGB, FGD1, FGD6, FGF11, FGF12, FGFBP1, FGL1, FH, FHL2, FIGNL1, FIRRM, FJX1, FKBP3, FKBP4, FLAD1, FLVCR1, FNDC1, FOXA3, FOXD1, FOXE1, FOXG1, FOXJ3, FOXK2, FOXM1, FOXN1, FOXO6, FOXRED2, FRK, FRMD5, FRRS1L, FSAF1, FSCN1, FST, FUNDC1, FUT2, FUT8, FUT9, FXR1, FYTTD1, FZD10, FZD3, G2E3, GABBR2, GABPB1, GABRB3, GABRR1, GAD1, GAGE12D, GAGE12F, GAL, GALNT1, GALNT14, GALNT2, GALNT7, GAN, GAP43, GAPDH, GAREM2, GART, GATC, GBP6, GC, GCAT, GCFC2, GCLC, GCLM, GCNT3, GDA, GDAP1, GDF11, GEMIN2, GEMIN6, GEMIN7, GEN1, GET4, GFM1, GFPT1, GFRA3, GFUS, GGCT, GGH, GHRH, GID8, GIGYF2, GINS1, GINS2, GINS3, GINS4, GJB2, GJB3, GJB5, GJB6, GLDC, GLRX3, GLS2, GMCL1, GMCL2, GMDS, GMFB, GMNN, GMPS, GNAS, GNB5, GNG4, GNPNAT1, GOLGA7B, GOLM1, GOLT1B, GOSR2, GOT1, GOT2, GP2, GPATCH2, GPATCH4, GPC1, GPD2, GPHRA, GPI, GPR137C, GPR158, GPR15LG, GPR180, GPR19, GPR87, GPRIN1, GPSM2, GPT2, GPX2, GPX7, GRAPL, GREB1, GREM1, GRHL1, GRHL2, GRHL3, GRIA2, GRIK2, GRIN2D, GRIP1, GRTP1, GSR, GSTCD, GTF2E1, GTF2IRD1, GTF3C2, GTF3C3, GTPBP3, GTPBP4, GTPBP8, GTSE1, GUF1, GYG2, H1-0, H1-2, H2AC12, H2AC14, H2AC17, H2AC19, H2AC25, H2AC8, H2AX, H2AZ1, H2AZ2, H2BC11, H2BC12, H2BC12L, H2BC21, H2BC5, H2BC9, H3C4, H3C7, H4C11, H4C15, H4C8, HACD3, HASPIN, HAUS6, HCCS, HDAC1, HDAC2, HDGF, HDHD5, HDIP1, HEATR1, HELLS, HEPACAM2, HES6, HGD, HILPDA, HJURP, HLCS, HLTF, HMBS, HMGA1, HMGA2, HMGB2, HMGB3, HMMR, HNF4G, HNRNPC, HOOK1, HORMAD1, HOXA1, HOXA10, HOXB7, HOXC10, HOXC6, HOXC9, HOXD10, HOXD11, HOXD13, HP1BP3, HPDL, HPRT1, HPS3, HPSE, HS2ST1, HS6ST2, HSD17B1, HSD17B10, HSP90B1, HSPA13, HSPA14, HSPA1B, HSPA4, HSPA4L, HSPD1, HSPE1, HSPE1-MOB4, HTR2C, HTR3A, HUS1, HYCC1, HYLS1, HYOU1, IARS1, IBSP, ICE2, IDE, IDH2, IER5L, IGF2BP1, IGF2BP3, IGFBP2, IGFBP3, IGFBP5, IGFBPL1, IGFL2, IGSF11, IGSF9, IL17RD, IL1RAP, IL20RB, IL23A, IL2RA, IL4I1, ILF2, ILF3, IMPACT, INA, INHBE, INSM1, INTS11, INTS13, INTS7, INTS8, IPO4, IQGAP3, IRAK1, IRF6, IRS4, ISG20L2, ISL1, ITCH, ITGA11, ITGB8, ITM2C, IVL, JADE3, JAG1, JMJD4, JPT1, JUP, KBTBD6, KCND2, KCNE4, KCNG3, KCNH2, KCNK1, KCNQ5, KCTD1, KCTD5, KDELR2, KDELR3, KDF1, KDM1A, KDM4C, KDM5B, KDM7A, KHDC4, KHDRBS1, KIAA1217, KIAA1549, KICS2, KIF11, KIF14, KIF15, KIF18A, KIF18B, KIF1A, KIF20A, KIF20B, KIF21A, KIF22, KIF23, KIF26B, KIF2A, KIF2C, KIF3C, KIF4A, KIF5A, KIF5C, KIFC1, KIFC2, KISS1R, KLC1, KLC3, KLHDC10, KLHL11, KLHL12, KLHL23, KLHL24, KLHL42, KLHL5, KLHL7, KLK12, KLK6, KNL1, KNOP1, KNSTRN, KNTC1, KPNA1, KPNA2, KPNA4, KPNB1, KREMEN1, KRT10, KRT13, KRT14, KRT15, KRT16, KRT17, KRT5, KRT6A, KRT6B, KRT6C, KRT8, KRT80, KRTAP4-1, KRTCAP3, KRTDAP, L2HGDH, LAD1, LAGE3, LAMA1, LAMP5, LANCL2, LAPTM4B, LARGE2, LARP4, LCLAT1, LDAH, LDHA, LEF1, LEMD1, LGALS7B, LGALS8, LGR4, LGSN, LHX2, LIG3, LIN28B, LIPG, LMAN1, LMBR1, LMBRD2, LMNB1, LMNB2, LNPK, LNX1, LOC100533997, LOX, LOXL2, LPGAT1, LRATD1, LRIF1, LRP12, LRP8, LRPPRC, LRR1, LRRC15, LRRC42, LRRC8B, LRRC8D, LSG1, LSM1, LSM12, LSM2, LSM4, LSM5, LSM7, LSR, LTAP1, LY6D, LY6K, LYPD1, LYPD3, LYPD6, LYPD6B, LYPLA1, LZIC, MACROH2A2, MAD2L1, MAD2L2, MAGEA1, MAGEA11, MAGEA12, MAGEA2B, MAGEA4, MAGEA6, MAGEA9B, MAGEB2, MAGEF1, MAGOHB, MAN1A2, MANEAL, MAP1B, MAP2, MAP2K6, MAP3K13, MAP6D1, MAP7, MAP7D2, MAPK12, MAPK13, MAPK6, MAPK8IP2, MAPKAP1, MARCKS, MARCKSL1, MARK1, MARS2, MARVELD3, MASTL, MATR3, MAZ, MBTPS2, MCCC2, MCM10, MCM2, MCM3, MCM4, MCM5, MCM6, MCM7, MCM8, MCRIP2, MCTS1, MDH2, MDK, MED14, MED20, MEIOC, MELK, MELTF, MESP1, MEST, METTL1, METTL21A, METTL26, METTL2A, METTL8, MEX3A, MEX3B, MEX3C, MEX3D, MFAP2, MFN1, MGME1, MIB1, MIF, MIMS1, MIPOL1, MIS18A, MIX23, MKI67, MKKS, MLLT11, MMP1, MMP10, MMP11, MMP12, MMP13, MMP14, MMP16, MMP3, MMP9, MNAT1, MND1, MNX1, MOCS3, MORC2, MPHOSPH9, MPLKIP, MPPED2, MPZL1, MRE11, MRGBP, MROH1, MRPL12, MRPL13, MRPL15, MRPL17, MRPL19, MRPL3, MRPL30, MRPL36, MRPL37, MRPL42, MRPL47, MRPL52, MRPL9, MRPS10, MRPS12, MRPS16, MRPS17, MRPS23, MRPS26, MRPS30, MRPS33, MRPS35, MRS2, MRTO4, MSANTD3-TMEFF1, MSH2, MSH6, MSI2, MSTO1, MTA3, MTCH2, MTCL1, MTERF1, MTERF3, MTFP1, MTFR1, MTFR2, MTHFD1, MTHFD2, MTIF2, MTMR1, MTMR7, MTNAP1, MTX2, MXRA5, MYBL2, MYCL, MYL6B, MYNN, MYO19, MYT1, MZT1, NAA25, NAA50, NABP2, NANOS1, NANP, NAPG, NAV1, NAXE, NCAM1, NCAPD2, NCAPD3, NCAPG, NCAPG2, NCAPH, NCBP1, NCBP2, NCBP2AS2, NDC1, NDC80, NDE1, NDRG1, NDUFAF8, NDUFS1, NDUFS6, NEB, NECTIN1, NECTIN4, NEDD1, NEFH, NEFL, NEFM, NEIL3, NEK2, NELFCD, NELL1, NEMP1, NET1, NETO1, NETO2, NEUROD1, NEXMIF, NFE2L3, NFS1, NFYA, NHS, NICOL1, NIFK, NIP7, NIPA1, NIPSNAP1, NKAIN2, NKRF, NKX2-2, NLGN1, NLK, NLN, NMD3, NME1, NME4, NMU, NNT, NOC2L, NOL10, NOL11, NOL4, NOLC1, NONO, NOP16, NOP2, NOP58, NOPCHAP1, NOX4, NPM1, NPM3, NPTX1, NPTX2, NPW, NQO1, NR0B1, NRAS, NRCAM, NREP, NRIP3, NRTN, NRXN1, NSD2, NSD3, NSG1, NSUN2, NTAQ1, NTMT1, NUCKS1, NUDCD1, NUDT1, NUDT11, NUDT21, NUDT5, NUF2, NUFIP1, NUFIP2, NUP107, NUP155, NUP205, NUP210, NUP35, NUP37, NUP42, NUP50, NUP62, NUP62CL, NUP85, NUP88, NUSAP1, NXT2, OCIAD2, ODC1, OGDHL, OIP5, OLA1, ONECUT2, OPA1, OPHN1, OPRK1, ORC1, ORC2, ORC4, ORC5, ORC6, OSMR, OTULIN, OVOL1, P3H4, P4HB, PABIR2, PACC1, PACSIN1, PAEP, PAFAH1B3, PAICS, PAIP1, PAK1, PAK1IP1, PAK2, PAK3, PAK5, PAK6, PALB2, PANK1, PANX1, PANX2, PAPOLA, PAPOLG, PAQR3, PAQR4, PARP1, PARP2, PARPBP, PARS2, PATL1, PAWR, PAX5, PAX6, PAX9, PAXIP1, PBK, PCBD2, PCCB, PCDH19, PCDH7, PCDH8, PCDHB2, PCK1, PCLAF, PCLO, PCNA, PCNX2, PCP4, PCSK1, PCSK1N, PCSK2, PDCD10, PDCD2L, PDCD5, PDCD6, PDIA4, PDIA6, PDK1, PDRG1, PDSS1, PDXP, PDZD8, PEDS1-UBE2V1, PERP, PET117, PEX13, PFDN2, PFDN4, PFKP, PFN2, PGAM5, PGAP1, PGBD5, PGF, PGK1, PGM2, PGM2L1, PGM3, PHF19, PHF6, PHGDH, PHKA1, PHLDA2, PHOSPHO2-KLHL23, PHTF2, PI15, PI3, PIAS2, PIF1, PIGM, PIGU, PIGW, PIGX, PIMREG, PIP5K1A, PIR, PITX1, PITX2, PKIB, PKM, PKP1, PKP2, PKP3, PLA2G12A, PLAAT1, PLAC1, PLAU, PLD1, PLEK2, PLEKHA8, PLEKHG4B, PLK1, PLK4, PLOD2, PLPP2, PLPP4, PLPP5, PM20D2, PMAIP1, PMCH, PMS2, PNMA6A, PNO1, PNPT1, POC1A, PODXL2, POF1B, POGLUT2, POLA1, POLA2, POLB, POLD2, POLE2, POLQ, POLR1B, POLR1C, POLR1G, POLR2D, POLR2H, POLR2K, POLR3G, POLR3K, PON1, POP1, POP7, POPDC3, POSTN, POT1, POU4F1, PPAT, PPFIA1, PPIF, PPIH, PPIL1, PPM1E, PPM1G, PPME1, PPP1R14B, PPP2R1B, PPP2R2C, PPP2R3A, PPP3CB, PRAME, PRC1, PRDM13, PRDX2, PRDX4, PRELID3A, PRELID3B, PREP, PRIM1, PRIM2, PRKAB2, PRKD2, PRKDC, PRLR, PRMT3, PRMT5, PROM2, PROX1, PRPF19, PRPF4, PRPS2, PRR11, PRR7, PRSS2, PRTFDC1, PRUNE1, PRXL2A, PSAT1, PSMB2, PSMB5, PSMC3IP, PSMD1, PSMD10, PSMD11, PSMD12, PSMD14, PSMD2, PSMD3, PSME3, PSME4, PSMG1, PSMG3, PSPH, PSRC1, PTBP3, PTGFRN, PTHLH, PTK2, PTP4A3, PTPRF, PTPRH, PTPRN, PTPRZ1, PTRH2, PTS, PTTG1, PUS1, PUS7, PUS7L, PXYLP1, PYCR1, PYCR3, QPCT, QSER1, QSOX2, R3HDM1, RAB10, RAB15, RAB26, RAB39B, RAB3B, RAB3IP, RAB6B, RABGEF1, RABIF, RABL3, RAC3, RACGAP1, RAD1, RAD18, RAD21, RAD51, RAD51AP1, RAD51C, RAD54B, RAD54L, RAE1, RALGAPB, RALGPS2, RALYL, RAN, RANBP1, RANGAP1, RARA, RASEF, RASGEF1A, RASL11B, RASSF6, RBAK, RBBP4, RBBP8, RBIS, RBL1, RBM14, RBM28, RBM33, RBM8A, RBP1, RCC1, RCC2, RCCD1, RCN2, RCOR3, RDH12, RECQL4, REPIN1, RET, RFC2, RFC3, RFC4, RFC5, RFWD3, RFX6, RGS17, RGS20, RGS4, RGS7, RHBDL2, RHCG, RHNO1, RHOV, RIDA, RIF1, RIMBP2, RIMS2, RIOK1, RIPK4, RIPPLY2, RIPPLY3, RIT1, RLIG1, RMI1, RMI2, RMND5A, RNASEH2A, RNF157, RNF183, RNF24, RNFT2, RNGTT, RPA3, RPAP3, RPE, RPEL1, RPF2, RPL22L1, RPL39L, RPL7, RPN2, RPP40, RPRD1A, RPRM, RPS6KA6, RRM1, RRM2, RSRC1, RTKN, RUMY1, RUNDC3A, RUSC1, RUVBL1, RXYLT1, S100A2, S100A7, S100PBP, SAAL1, SAC3D1, SACK1A, SACK1B, SACK1C, SACK1D, SACK1F, SACK1H, SALL1, SALL4, SAPCD2, SATB2, SBK1, SBNO1, SCAMP1, SCAMP5, SCAND3, SCD5, SCG2, SCG3, SCG5, SCGN, SCN2A, SCN3A, SCRN3, SCYL2, SDC1, SDHAF3, SDK1, SDR42E1, SEC11C, SEC61A1, SEC61A2, SEC61G, SEH1L, SEL1L, SEL1L2, SELENOI, SEMA4B, SENP1, SENP2, SENP5, SEPHS1, SERINC2, SERPINB13, SERPINB4, SERPINB5, SERPINE2, SERPINH1, SERPINI1, SESN3, SEZ6L, SEZ6L2, SFN, SFT2D3, SFXN1, SFXN4, SGO2, SGPL1, SGPP2, SH3BP4, SH3GL3, SHCBP1, SHLD1, SHMT2, SHOX2, SIAH2, SINHCAF, SIX1, SIX2, SIX4, SKA1, SKA2, SKA3, SKP2, SLBP, SLC12A8, SLC16A1, SLC16A14, SLC1A4, SLC25A10, SLC25A13, SLC25A15, SLC25A21, SLC25A33, SLC25A39, SLC29A2, SLC29A4, SLC2A1, SLC2A5, SLC30A9, SLC33A1, SLC33A2, SLC35A2, SLC35B1, SLC35D3, SLC35F2, SLC35F3, SLC35F6, SLC35G1, SLC36A4, SLC38A1, SLC38A4, SLC39A14, SLC39A4, SLC39A6, SLC39A9, SLC44A1, SLC44A5, SLC4A11, SLC50A1, SLC52A2, SLC5A3, SLC5A6, SLC67A2, SLC6A15, SLC6A8, SLC7A1, SLC7A11, SLC7A5, SLC9A1, SLC9A7, SLCO5A1, SLF1, SLX4IP, SMARCC1, SMC1A, SMC2, SMC3, SMC4, SMC6, SMG7, SMIM10L1, SMIM13, SMKR1, SMOC1, SMS, SMUG1, SMYD3, SNAP25, SNAP91, SNRNP25, SNRPA1, SNRPB, SNRPD1, SNRPE, SNRPF, SNRPG, SNX16, SNX5, SORD, SOST, SOWAHA, SOX1, SOX11, SOX12, SOX15, SOX2, SOX4, SP8, SPAG4, SPAG5, SPAST, SPATC1L, SPATS2, SPC24, SPC25, SPDL1, SPICE1, SPINK1, SPOCK1, SPP1, SPRR1A, SPRR1B, SPRR2B, SPRR3, SPRTN, SPRYD4, SQLE, SRD5A1, SRD5A3, SRM, SRP72, SRPK1, SRPK2, SRPRB, SRSF12, SRXN1, SSR1, SSR3, SSRP1, SSX2IP, ST14, ST18, ST8SIA3, STAU2, STC1, STC2, STEAP1, STEAP1B, STIL, STIP1, STK26, STK31, STK32A, STMN1, STRAP, STRBP, STX1A, STX6, STXBP5L, STYK1, SUB1, SUGCT, SULF1, SULF2, SUPT16H, SUSD4, SUV39H2, SUZ12, SV2A, SWI5, SYNCRIP, SYNGR3, SYNJ2, SYT1, SYT13, SYT14, SYT4, SYT7, TACC3, TACO1, TADA1, TAF1A, TAF2, TAF4B, TAF5, TAFA5, TAGLN3, TARS1, TASOR2, TBC1D16, TBC1D31, TBC1D7, TBCCD1, TBCE, TBL1XR1, TCF19, TCF3, TDG, TDO2, TDP1, TDRKH, TEDC2, TENM2, TENM3, TENM4, TESMIN, TET1, TET3, TEX15, TEX30, TFAM, TFAP2A, TFAP2C, TFB2M, TFDP1, TFDP2, TFG, TFR2, TGFA, TGIF2-RAB5IF, THBS2, THNSL1, THSD7B, THY1, TIA1, TICRR, TIGD1, TIMELESS, TIMM13, TIMM17A, TIMM29, TIMM50, TIMM8A, TIMM8B, TIPIN, TIPRL, TK1, TKT, TLCD1, TLCD3A, TLE3, TLK1, TM4SF4, TM9SF4, TMED2, TMEM106C, TMEM117, TMEM132A, TMEM14A, TMEM158, TMEM167A, TMEM177, TMEM178B, TMEM182, TMEM185B, TMEM200C, TMEM201, TMEM209, TMEM237, TMEM267, TMEM38B, TMEM63C, TMEM65, TMEM69, TMEM74, TMEM79, TMEM80, TMEM97, TMF1, TMPO, TMPRSS11D, TMPRSS11E, TMPRSS4, TMSB15B, TMT1B, TMTC3, TMTC4, TNFRSF18, TNFRSF21, TNFSF11, TNFSF4, TNNT1, TNPO1, TOMM40, TOMM5, TOMM70, TOP2A, TOP6BL, TOPBP1, TOR3A, TOX3, TP63, TPBG, TPD52, TPH1, TPI1, TPMT, TPRKB, TPX2, TRAF4, TRAP1, TRIB3, TRIM28, TRIM37, TRIM39-RPP21, TRIM4, TRIM59, TRIM9, TRIP13, TRIT1, TRMT5, TRMT6, TRMT61B, TRMU, TRO, TROAP, TRPM8, TRRAP, TRUB1, TSEN15, TSFM, TSLIG2, TSN, TSPAN5, TSR1, TTC39C, TTF2, TTK, TTLL12, TTPAL, TTR, TTYH3, TUBB, TUBB2B, TUBG1, TUFT1, TUSC3, TWF1, TWIST1, TXNDC17, TXNL4B, TXNRD1, TYMS, U2SURP, UBA6, UBAP2L, UBE2C, UBE2G1, UBE2H, UBE2K, UBE2QL1, UBE2S, UBE2T, UBE2V2, UBE2W, UBE3C, UBFD1, UBQLN1, UBXN7, UCHL1, UCHL3, UCHL5, UGGT1, UGT1A1, UGT1A3, UGT1A6, UGT8, UHRF1, ULBP2, UMODL1, UMPS, UNC5CL, UNC80, UNG, UPF3B, UPK1B, UQCC3, UQCC6, UQCRHL, URB1, URB2, USH1C, USP1, USP10, USP14, USP28, UTP18, UTP23, UTP25, UTP4, VANGL1, VANGL2, VARS1, VASH2, VBP1, VCAN, VIL1, VPREB3, VPS72, VRK1, VSNL1, VTA1, WASF1, WDHD1, WDR12, WDR3, WDR4, WDR43, WDR5, WDR72, WDR74, WDR75, WDR76, WDR77, WNK3, WNT4, WNT5A, XAGE1B, XDH, XPO5, XPOT, XPR1, XRCC4, XRN1, XTBD1, XXYLT1, YDJC, YEATS2, YEATS4, YIPF6, YKT6, YWHAZ, ZBED4, ZBED8L, ZBTB33, ZBTB41, ZC3H8, ZC3HAV1L, ZDHHC13, ZDHHC20, ZDHHC5, ZDHHC9, ZFP64, ZFP69B, ZFX, ZIC1, ZIC2, ZMAT4, ZMYND19, ZNF107, ZNF146, ZNF184, ZNF239, ZNF253, ZNF260, ZNF280B, ZNF280C, ZNF322, ZNF367, ZNF473, ZNF550, ZNF567, ZNF595, ZNF639, ZNF711, ZNF738, ZNF74, ZNF786, ZNF92, ZNF93, ZRANB3, ZWILCH, ZWINT, ZYG11A

Column: 12967_2024_5886_MOESM3_ESM.xls-DEGs_from_GSE102287-FC_1_6_DEGs_from_GSE102287_between_Tumor_Normal
Genes (1434): AACS, AASDHPPT, ABCB6, ABCC10, ABCC3, ABHD11, ABI2, ABRACL, ACAD10, ACP2, ACP6, ACTL6A, ACTR5, ACVR2B, ADAM12, ADAM28, ADAM8, ADAMDEC1, ADAMTS12, AGMAT, AGR2, AHCY, AIFM2, AIM2, AIMP2, AK2, ALDH18A1, ALDH1L2, ALDH3B2, ALDOA, ALG1, ALG3, ALG8, AMIGO3, AMPD3, ANAPC5, ANKRD13D, ANKRD22, ANLN, ANO9, ANP32E, AP1G2, AP1S1, AP3D1, APOBEC3B, APOL6, APOOL, ARFGEF2, ARHGEF16, ARHGEF19, ARHGEF7, ARHGEF9, ARID3A, ARL1, ARL17B, ARL4C, ASAH2B, ASCC3, ASF1B, ASNS, ASPHD2, ASPM, ASXL1, ATAD2, ATAD3B, ATAD5, ATAT1, ATF7IP, ATG16L1, ATG7, ATIC, ATL3, ATP10B, ATP11B, ATP1B1, ATP2A2, ATP5F1C, ATP6V0E1, ATP6V1C2, ATP9A, ATPSCKMT, AUNIP, AURKA, AURKB, AVEN, AVL9, B3GALNT2, B3GAT2, B3GNT3, B4GALT2, B4GALT4, BAIAP2L1, BARD1, BASP1, BBLN, BCL11A, BCL2L11, BCL2L12, BCL2L15, BEND6, BET1, BHLHA15, BICD1, BICDL1, BIK, BIRC5, BLM, BLNK, BLTP2, BMAL2, BMF, BMP1, BOLA2B, BORA, BPHL, BPNT1, BPTF, BRCA1, BRCA2, BRD8, BRI3BP, BRIP1, BROX, BUB1, BUB1B, BUB3, BZW2, C11orf24, C11orf98, C17orf75, C1GALT1, C1QTNF6, C1orf53, C1orf74, C2CD4A, C4orf46, C5orf34, CA12, CABYR, CACYBP, CAD, CALU, CAPRIN1, CARNMT1, CASK, CASP2, CASP6, CASP8AP2, CBFA2T2, CBR4, CBX3, CBX4, CBX5, CCDC14, CCDC167, CCDC18, CCDC34, CCDC57, CCDC66, CCDC93, CCHCR1, CCN4, CCNA2, CCNB1, CCNB2, CCNE1, CCNE2, CCNF, CCZ1B, CD180, CD19, CD27, CD2AP, CD72, CD79A, CDC20, CDC42SE1, CDC45, CDC6, CDCA2, CDCA3, CDCA5, CDCA7, CDCA8, CDCP1, CDH3, CDK1, CDK12, CDK16, CDK19, CDK4, CDK5, CDK5RAP3, CDKN2A, CDKN3, CDT1, CEACAM1, CELSR3, CEMIP, CENPE, CENPF, CENPH, CENPI, CENPK, CENPL, CENPM, CENPN, CENPU, CENPW, CEP104, CEP128, CEP152, CEP250, CEP295, CEP41, CEP43, CEP55, CEP72, CERCAM, CERS6, CFB, CHAC2, CHD4, CHDH, CHEK1, CHEK2, CHI3L1, CHML, CHPF, CHPF2, CHRNB1, CILP2, CIP2A, CISD2, CKAP2, CKAP2L, CKAP4, CKS1B, CKS2, CLASP1, CLCN7, CLDN10, CLDN12, CLPB, CNIH4, CNOT11, CNOT3, CNP, CNPY2, COA1, COA6, COA7, COCH, COL10A1, COL11A1, COL1A1, COL1A2, COL3A1, COL5A1, COL5A2, COL6A3, COL7A1, COMP, COPA, COPB2, COPG1, COQ4, CORO1B, COX15, COX20, COX5B, COXFA4L3, CP, CPD, CPNE5, CPSF3, CR2, CRABP2, CREB3L2, CREB3L4, CRELD2, CRIPT, CSE1L, CSMD2, CSTF2, CSTF3, CT83, CTHRC1, CTTN, CUL7, CXCL13, CXCL14, CXXC5, CYBC1, CYP24A1, CYP27B1, CYP27C1, DAP3, DAPP1, DARS2, DBF4, DCAF13, DCAF16, DCAF17, DCTN5, DCTPP1, DCUN1D5, DDIT4L, DDX11, DECR2, DENND1B, DENR, DEPDC1, DEPDC1B, DEPDC7, DEPTOR, DERL3, DHFR, DHTKD1, DHX57, DIO2, DIPK1A, DLG1, DLG3, DLGAP5, DNA2, DNAH14, DNAJC10, DNAJC12, DNAJC3, DNAJC7, DNAJC9, DNMT3A, DNMT3B, DNPH1, DOK5, DONSON, DOP1B, DPAGT1, DPM2, DPP3, DPY19L1, DPY30, DROSHA, DSC2, DSCC1, DSG2, DTL, DTYMK, DUS1L, DUS4L, DYNLT2, E2F3, E2F5, E2F7, E2F8, EAF2, EARS2, ECE2, ECT2, EED, EFCAB13, EFNA4, EGLN3, EIF2AK1, EIF4EBP1, ELL3, ELMOD2, EMC9, EME1, ENC1, ENO1, ENTPD4, ENTPD6, ENTPD7, ENTR1, EP400, EPHB2, EPHB3, EPHX3, EPHX4, EPN3, EPRS1, ERBIN, ERCC6, ERCC6L, ERGIC2, ERO1A, ERO1B, ERV3-1, ESPL1, ESYT2, ETNK1, ETV4, ETV6, EXOC7, EXOSC1, EXOSC3, EXOSC5, EZH2, F2RL1, FA2H, FAAH2, FAF2, FAM114A1, FAM149B1, FAM199X, FAM220A, FAM222B, FAM24B, FAM3C, FAM53A, FANCA, FANCD2, FANCF, FANCG, FANCI, FANCL, FAP, FARP1, FASTK, FASTKD1, FASTKD3, FBXL20, FBXO11, FBXO16, FBXO32, FBXO45, FCRL5, FDCSP, FEN1, FERMT1, FGF11, FGF7, FGFR1OP2, FGL1, FHL2, FICD, FIGNL1, FIRRM, FKBP10, FKBP11, FKBP14, FKBP2, FKBP3, FKBP4, FLAD1, FNDC1, FNDC3B, FNIP1, FNTA, FNTB, FOLR1, FOXA1, FOXM1, FOXRED1, FOXRED2, FRMD5, FSAF1, FUNDC1, FUT2, FUT3, FUT8, FXR1, FZD3, G2E3, GALE, GALM, GALNT14, GALNT2, GALNT7, GAPDH, GART, GCAT, GCNT3, GEMIN6, GEN1, GFER, GFPT1, GFUS, GGA1, GGCT, GGH, GIGYF2, GINS1, GINS2, GINS4, GJB2, GLMP, GMDS, GMNN, GMPPA, GMPS, GNAS, GNL3L, GNPNAT1, GOLGA3, GOLM1, GOLT1B, GON4L, GORASP2, GPC6, GPHRA, GPHRB, GPI, GPR180, GPR19, GPT2, GPX8, GREM1, GRIN2D, GRIP1, GSDMB, GSS, GSTCD, GTF2IRD1, GTF3A, GTF3C3, GTSE1, GUF1, GXYLT2, GYG2, H1-0, H1-2, H2AC17, H2AC19, H2AC25, H2AC6, H2AC8, H2AX, H2AZ2, H2BC11, H2BC12, H2BC12L, H2BC21, H2BC5, H2BC9, H3C6, H3C7, H4C11, H4C15, H4C8, HAUS5, HBP1, HDHD3, HDIP1, HEATR1, HEATR3, HELB, HELLS, HELZ, HEXA, HEXIM2, HGH1, HGS, HJURP, HLTF, HM13, HMBS, HMGA1, HMGB3, HMMR, HNRNPA1, HNRNPD, HOMER3, HOOK1, HOXB7, HOXC4, HPRT1, HPS1, HPS3, HPSE, HS2ST1, HS3ST3A1, HS6ST2, HSD3B7, HSH2D, HSPA13, HTATIP2, HYLS1, HYOU1, ICE2, ICMT, IDE, IDH1, IDH2, IDI1, IER5L, IGDCC4, IGF2BP3, IGFBP3, IGFBP5, IGK, IGLL5, IGSF9, IKBKE, IKZF2, IL2RA, IL4I1, INAVA, INPP4B, INSR, INTS13, INTS7, INTS8, IPO4, IQGAP3, IRAK1, ISCA2, ITCH, ITFG1, ITGA11, ITM2C, JMY, JPT1, KAT2A, KCND2, KCNN3, KCNN4, KDELR2, KDELR3, KDM5B, KHDC4, KIAA1143, KIAA1549, KICS2, KIF11, KIF14, KIF15, KIF18A, KIF18B, KIF20A, KIF20B, KIF21A, KIF23, KIF26B, KIF2A, KIF2C, KIF3C, KIF4A, KIFC1, KISS1R, KLHDC7B, KLHL20, KLHL24, KLHL7, KNL1, KNOP1, KNSTRN, KNTC1, KPNA2, KRT80, KRTCAP2, L2HGDH, L3MBTL1, LAD1, LAGE3, LAPTM4B, LDAF1, LEF1, LGR4, LGSN, LMNB1, LOXL2, LPAR5, LPGAT1, LRIF1, LRP8, LRR1, LRRC15, LRRC8D, LSM12, LSR, LTAP1, LY6K, LYPLA1, MAD2L1, MAGED1, MAGOHB, MALSU1, MAN1A2, MANEA, MANEAL, MANF, MAPK13, MAPKAP1, MARCKS, MARCKSL1, MARVELD3, MATR3, MCCC2, MCM10, MCM2, MCM4, MCM5, MCM6, MCM7, MCM8, MCRIP2, MCTS1, MDK, MED13, MELK, MELTF, METTL21A, METTL2A, METTL8, MEX3A, MFAP2, MGA, MGME1, MIF, MIS18A, MIS18BP1, MKI67, MLEC, MLIP, MMP1, MMP11, MMP12, MMP14, MMP9, MND1, MORC2, MPHOSPH9, MPZL1, MRE11, MRM2, MROH1, MROH6, MRPL12, MRPL15, MRPL17, MRPL19, MRPL3, MRPL30, MRPL36, MRPL42, MRPL52, MRPL9, MRPS10, MRPS12, MRPS16, MRPS25, MRPS33, MRPS5, MS4A1, MSI2, MSTO1, MTA3, MTBP, MTFP1, MTFR1, MTFR2, MTHFD2, MTIF2, MTRF1, MTX2, MXRA5, MYBL2, MYL6B, MYO19, MYO7A, MZB1, NAA40, NADK2, NAPEPLD, NARF, NAV1, NAXE, NBPF20, NBR1, NCAPD2, NCAPD3, NCAPG, NCAPG2, NDC1, NDC80, NECTIN4, NEK2, NETO2, NFATC2IP, NFE2L3, NFXL1, NGEF, NHERF1, NHS, NICOL1, NIPSNAP1, NKTR, NLN, NME1, NME1-NME2, NME4, NMU, NOPCHAP1, NOX4, NPM1, NPM3, NPTX2, NRIP3, NRK, NSD1, NSD2, NSUN5, NT5C, NT5E, NUDT21, NUDT5, NUF2, NUMA1, NUP155, NUP210, NUP43, NUP50, NUP62CL, NUSAP1, NUTF2P4, OAZ3, OCIAD2, OGA, OGFOD2, OGT, OIP5, OLA1, OPLAH, ORC5, ORC6, OSBPL3, OSTC, OTULIN, OVOL1, OXLD1, P2RY6, P3H1, P3H4, P4HA1, P4HA3, P4HB, PABIR2, PABPC1L, PACC1, PAFAH1B3, PAICS, PAIP1, PAK1, PALB2, PAQR4, PARP1, PARPBP, PARS2, PATJ, PAX5, PAXBP1, PBK, PC, PCBD2, PCCB, PCDH7, PCGF3, PCLAF, PCMTD2, PCNA, PCNX2, PCP4, PDCD2L, PDCD6, PDGFRL, PDIA4, PDIA6, PDIK1L, PDK1, PDXDC1, PDZD11, PEX13, PFAS, PFDN4, PFKP, PGAP6, PGF, PGM2L1, PGM3, PGP, PHF14, PHF19, PHKA1, PHTF2, PIGM, PIGW, PIK3CB, PIM2, PIN4, PKM, PKMYT1, PKP3, PLA2G2D, PLAAT1, PLAU, PLD1, PLEK2, PLEKHA8, PLK4, PLOD2, PLPP2, PLPP4, PLPP5, PMS1, PMS2, PNKD, PNOC, PNPT1, POLE2, POLG2, POLQ, POLR1G, POLR2D, POLR2H, POSTN, POU2AF1, PPARA, PPAT, PPFIA1, PPIB, PPIC, PPIL1, PPP1R12B, PPP1R14B, PPP1R35, PPP1R3E, PPP4R3B, PRC1, PRDM15, PRDX4, PRIM1, PRIM2, PRKAA2, PRKAB2, PRKCA, PRMT3, PROM2, PRPS2, PRR11, PRR5, PRRC1, PRSS2, PRSS22, PRXL2A, PSAT1, PSENEN, PSMB4, PSMD14, PSMG3, PSPH, PTBP3, PTCD2, PTGES, PTGES2, PTGFRN, PTGR1, PTK2, PTK6, PTPRF, PTTG1, PUS7, PUS7L, PYCR1, QPRT, QSER1, R3HDM1, RAB10, RAB26, RAB3GAP2, RAB42, RACGAP1, RAD18, RAD51, RAD51AP1, RAD54B, RALGPS2, RANBP1, RARS2, RASGEF1A, RASSF6, RBBP4, RBIS, RBL1, RBM12B, RBM14-RBM4, RBM15, RBM39, RBM41, RCAN3, RCC1, RCCD1, RCN3, RECQL4, RFC3, RFC4, RFC5, RFT1, RFWD3, RGS17, RHBDF2, RHBDL2, RHNO1, RIF1, RITA1, RMI1, RMI2, RNASEH2A, RNASEH2B, RNASET2, RNF130, RNF207, RNF213, RNF24, RNF43, RPA3, RPE, RPGRIP1L, RPL22L1, RPL31, RPL37A, RPL39L, RPL7, RPN2, RPP40, RPS10, RPS14, RPS15A, RPS19, RPS24, RPS6KB2, RREB1, RRM1, RRM2, RSKR, RSRC1, RTCA, RUMY1, RUNX2, RXYLT1, S100PBP, SAC3D1, SACK1A, SAMD12, SAPCD2, SAR1B, SARS2, SASS6, SBK1, SBNO1, SCAMP5, SCFD1, SCG5, SCRIB, SDCCAG8, SDF2L1, SDHAF3, SEC24A, SEC24D, SEC61A1, SEL1L, SEL1L2, SEL1L3, SELENOI, SEMA4B, SERINC2, SERPINE2, SETSIP, SEZ6L2, SFRP4, SFXN1, SFXN2, SFXN4, SGO1, SGO2, SGPL1, SHCBP1, SHMT2, SIGMAR1, SINHCAF, SIPA1L3, SIRPG, SIX4, SKA2, SKP2, SLAMF7, SLC11A2, SLC12A8, SLC16A7, SLC17A9, SLC1A4, SLC25A10, SLC25A13, SLC25A15, SLC25A36, SLC25A39, SLC25A40, SLC2A1, SLC2A11, SLC2A13, SLC2A5, SLC30A7, SLC33A1, SLC35A2, SLC35F2, SLC35F5, SLC35F6, SLC36A4, SLC37A4, SLC38A10, SLC38A7, SLC38A9, SLC39A11, SLC39A6, SLC39A7, SLC41A2, SLC44A5, SLC4A7, SLC50A1, SLC52A2, SLC5A3, SLC5A6, SLC67A1, SLC67A2, SLC6A8, SLC7A1, SLC7A11, SLC7A5, SLC9A7, SLCO5A1, SLFN13, SLX4IP, SMAD5, SMARCC1, SMARCC2, SMG7, SMIM22, SMOX, SMPDL3B, SMUG1, SNRNP25, SNRPA, SNRPE, SNX27, SNX5, SORD, SORL1, SOX12, SOX4, SP140L, SP3, SPAG4, SPAG5, SPATS2, SPC25, SPCS3, SPDEF, SPDL1, SPICE1, SPIN3, SPINK1, SPINT2, SPOCK1, SPP1, SPPL3, SPRYD4, SRD5A1, SRD5A3, SRM, SRPK1, SRPRB, SRPX2, SRSF11, SSBP1, SSR1, SSR3, SSR4, SSX2IP, ST14, STAM2, STARD5, STAT1, STEAP1, STEAP3, STIL, STK32A, STK38, STK39, STMN1, STRBP, STRIP2, STT3A, STX1A, STX7, STYK1, STYXL1, SUGCT, SULF1, SURF4, SUV39H2, SUZ12, SYNCRIP, SYNGR3, SYNJ2, SYNRG, TACC3, TAF15, TAMM41, TANC2, TBC1D16, TBC1D31, TBC1D7, TBL1XR1, TCEA1, TCERG1, TCF19, TCF3, TDP1, TDRKH, TENM4, TET1, TFAM, TFAP2A, TFB2M, TFDP2, TFRC, TGDS, TGIF2-RAB5IF, TGOLN2, THADA, THAP8, THBS2, THRAP3, THY1, TIA1, TIGD1, TIGD2, TIGIT, TIMELESS, TIMM50, TIMM8A, TIMM8B, TIMP1, TIPIN, TK1, TLCD1, TMCC1, TMED10, TMED3, TMED4, TMED9, TMEM106B, TMEM106C, TMEM117, TMEM132A, TMEM156, TMEM158, TMEM167A, TMEM177, TMEM182, TMEM184A, TMEM223, TMEM267, TMEM33, TMEM45B, TMEM63A, TMEM68, TMEM69, TMEM79, TMEM87B, TMPO, TMPRSS4, TMT1B, TMTC3, TMTC4, TNFRSF17, TNFRSF18, TNFRSF21, TNFSF11, TNFSF4, TNPO1, TOP1MT, TOP2A, TOP6BL, TOPBP1, TOR3A, TPBG, TPD52, TPI1, TPX2, TRABD, TRAF4, TRAF5, TRAP1, TRAPPC10, TRIM11, TRIM14, TRIM2, TRIM24, TRIM59, TRIP13, TRMT13, TROAP, TRPT1, TRUB2, TSC22D1, TSLIG3A, TSPAN5, TSPAN6, TTC39C, TTC9C, TTF2, TTI1, TTK, TTLL12, TTYH3, TUBA4A, TUBB2B, TUBG1, TWIST1, TXNDC17, TYMS, U2SURP, UBA6, UBD, UBE2B, UBE2C, UBE2K, UBE2QL1, UBE2T, UBE2Z, UBE3C, UBFD1, UBN2, UCHL3, UCHL5, UGDH, UGGT1, UHMK1, UHRF1, UNC5CL, UNG, UNK, UPK3BL1, UQCC1, UQCC3, UQCC5, UQCC6, UQCRC2, URB1, UROS, USP49, USP9X, UTP25, VARS1, VCAN, VDR, VMP1, VPS13B, VPS8, VWDE, WDHD1, WDR12, WDR5, WDR59, WFDC3, WNK1, WRNIP1, XBP1, XDH, XPNPEP3, XPO1, XPO5, XPO7, XPR1, XRCC2, XRN1, XTBD1, YDJC, YIPF2, YKT6, YME1L1, ZBED6, ZBP1, ZBTB11, ZBTB25, ZC3H12D, ZC3H8, ZC3HAV1L, ZDHHC13, ZFP64, ZFP69B, ZHX1-C8orf76, ZMYM2, ZMYND8, ZNF107, ZNF117, ZNF124, ZNF138, ZNF146, ZNF174, ZNF207, ZNF215, ZNF239, ZNF253, ZNF260, ZNF280B, ZNF281, ZNF341, ZNF367, ZNF417, ZNF469, ZNF485, ZNF507, ZNF518A, ZNF519, ZNF581, ZNF605, ZNF607, ZNF621, ZNF681, ZNF692, ZNF738, ZNF785, ZNF789, ZNF827, ZNF92, ZNF93, ZSCAN16, ZSCAN2, ZWILCH, ZWINT
